Source: Rummagene, which extracts columns of genes from supplementary tables. Genes are given as human symbols even where the study used another organism, and not in the table's order.

Genes (105): ADCYAP1, AMER3, ANO4, ASCL1, BPIFB2, CABP7, CACNG2, CALCA, CALY, CAPN8, CEACAM1, CEACAM16, CEACAM18, CEACAM19, CEACAM20, CEACAM21, CEACAM3, CEACAM4, CEACAM5, CEACAM6, CEACAM7, CEACAM8, CELF3, CHGB, CHRNA3, CHRNB2, CHST9, DCX, DDC, DRD2, ELAVL4, FGF14, FSTL5, GABRR1, GAP43, GFRA4, GP2, GRIA2, GRP, HOXB5, HTR5A, INSM1, KCNF1, KCNK9, KIRREL2, KRT1, KRT10, KRT12, KRT13, KRT14, KRT16, KRT17, KRT18, KRT19, KRT2, KRT20, KRT3, KRT4, KRT5, KRT7, KRT8, KRT9, MEP1B, MRAP2, NEFM, NKAIN2, NPTX1, NRXN1, NSG2, OPRD1, OTOP3, PCSK1, PHGR1, PON1, PPFIA2, PTPRN, PTPRN2, RAB3C, RALYL, RXFP2, SCG2, SCG3, SCGN, SCN9A, SEZ6, SIM1, SLC18A1, SLC8A2, SNAP25, SRRM4, ST18, ST8SIA3, STMN2, SVOP, SYN1, SYT1, SYT2, SYT4, TAAR1, TAGLN3, TNR, TTF1, UCN3, UNC13A, VGF
Column: Suppl_TableS1.docx-0-Gene_name
Caption: original Afirma microarray-based MTC cassette and 29 literature-derived genes of potential interest were included (**Supplementary Table S1**)  Supplemental data

Paper: PMC9526471
